Paper: PMC7244476
Gene lists read by software from the paper's tables and supplementary files (Rummagene). Names were converted to human gene symbols, whatever the organism studied; row order is not kept.

Column: 41413_2020_97_MOESM2_ESM.docx-2-Genes_human; 41413_2020_97_MOESM1_ESM.docx-2-Genes_human
Caption: Supplemental Figures and Tables
Genes (10): CXCR4 ACKR3 ACTB RUNX2 SMN1 CSPG4 COL1A1 CXCL12 BGLAP MCAM

Column: 41413_2020_97_MOESM2_ESM.docx-6-Gene_Symbol_NCBI_Jun-18; 41413_2020_97_MOESM1_ESM.docx-6-Gene_Symbol_NCBI_Jun-18
Caption: Supplemental Figures and Tables
Genes (18): CD44 DLK1 ABCC9 PDGFRA KCNJ8 THY1 MCAM ENG CD248 PDGFRB GLI1 CSPG4 RGS5 NT5E TBX18 ACTA2 LEPR ANPEP

Column: 41413_2020_97_MOESM2_ESM.docx-7-Gene_Symbol_NCBI_Jun-18; 41413_2020_97_MOESM1_ESM.docx-7-Gene_Symbol_NCBI_Jun-18
Caption: Supplemental Figures and Tables
Genes (29): SERPINF1 TIMP4 IL1B THBS1 COL18A1 EDN1 INHBA ADAMTS1 FGF7 PIGF SERPINE1 CXCL16 TIMP1 VEGFA HGF THBS2 ANGPT1 PRL CCL2 FGF4 VEGFB VEGFD TGFB1 ANGPT2 MMP9 MMP8 IGBP1 VEGFC CCL3
